Paper: PMC9700829
Gene lists read by software from the paper's tables and supplementary files (Rummagene). Names were converted to human gene symbols, whatever the organism studied; row order is not kept.

Column: 41598_2022_23515_MOESM5_ESM.xlsx-Effector_Treg_cell_signature-Unnamed_10
Caption: Among the 32 proteins of the effector Treglo signature detected, a limited number (clusters 3–**4**)  Supplementary Table 4
Genes (72): GIMAP8 LAP3 GIMAP5 CKAP4 TRAT1 DHRS1 MCM3 ASAP1 SERPINB1 LGALS3BP VAV1 INPP4B DNAJB11 CISD2 GNB2 STAM2 CBR3 AMPD3 FAS MCM6 DPP3 FKBP5 NSF HLA-DRA TUBA1B PRKCB YWHAE IARS2 SKIC3 DPP4 APPL1 EZR CASP3 RFTN1 ESYT2 MCM2 FHL1 CORO1C H1-5 MCM4 TUBB STAT3 MTHFD1 SEPTIN9 GBP2 NFKB1 SAMHD1 TFRC ATAD2 GBP5 ACO1 NFKB2 GIMAP7 VDAC1 H1-0 MYH9 CD74 SMC6 LRRC59 FHIP2A ENTPD1 PGM2L1 NR3C1 HAT1 CCR4 APOL2 PDCD4 CCT8 FEN1 THEMIS HSPA1A INPP4A

Column: 41598_2022_23515_MOESM4_ESM.xlsx-45_proteins_of_Treg_core_sig-Unnamed_10
Caption: signature and evaluated their expression in expanded Tconv, tTreg and iTreg cells (Supplementary Table **3**)  Supplementary Table 3
Genes (43): RASSF2 ANKRD13A MVP FTL FKBP11 CPT1A INPP5D RPS6KA1 ICOS ITGA4 GZMA OTULIN SEC31A GDI1 FTH1 GGH MYCBP PNP ANXA6 ASAH1 SHMT2 RPS6KA3 TRADD ME2 GCLM RHOG ANXA1 HK1 FOXP3 UGP2 PLBD2 STAT4 GUSB FRYL VCL ADA HSPA9 SWAP70 MAPK13 SGSH NFATC2 IDH2 APOO

Column: 41598_2022_23515_MOESM4_ESM.xlsx-Restimulated_samples-Unnamed_18
Caption: signature and evaluated their expression in expanded Tconv, tTreg and iTreg cells (Supplementary Table **3**)  Supplementary Table 3
Genes (44): HK1 APOO HSPA9 GDI1 SGSH IDH2 MAPK13 FRYL GZMA ASAH1 PNP SHMT2 SEC31A ITGA4 IKZF2 GGH ANKRD13A SWAP70 FOXP3 CPT1A RPS6KA3 UGP2 RHOG VCL ANXA1 FKBP11 MVP TRADD NFATC2 ADA OTULIN GUSB STAT4 ANXA6 RPS6KA1 PLBD2 FTL ME2 GCLM MYCBP ICOS FTH1 RASSF2 INPP5D

Column: 41598_2022_23515_MOESM3_ESM.xlsx-475_proteins_Figure_3b-Unnamed_10
Caption: tTreg and iTreg cells in an unbiased manner. Based on the levels of the 4**2**  Supplementary Table 2
Genes (466): ARL3 SHFL LCP2 NDRG3 RB1 ESYT2 FLT3LG TMEM106B MCM5 WDHD1 ADA2 H6PD ATXN2L OGDH LONP1 MCCC1 CAP1 RNMT LRPPRC MTIF2 PHB2 USP15 MAPK13 IDH2 PRKAR1A MADD RFC2 LRRC59 ACAD8 RBM34 CYTH1 ARID1A ARHGEF6 KPNA2 RBM26 ACAD9 MACROH2A2 MYADM CDK6 GSR CD96 CDC37 CNN2 ATP5PB SEC22B ITGA4 MCM3 ARHGAP25 MCM2 RBM28 JUND EXOSC10 MYO9B AFDN RTN4 ATP5F1C TPP1 VPS37B CD2 CTSS LRRC8C EIF2A ARCN1 KPNA4 FTL ANXA11 SCARB2 HSPA8 SCPEP1 PELP1 UQCRC2 PGM2 ATL3 GNAS NIF3L1 PPT1 SCCPDH SERPINH1 DNAJC8 ACSF3 PPP1R18 TUBA1B FKBP4 SH3GLB2 GSS DARS2 ESD ITGAM NAGLU DUT FTSJ3 APPL1 LETM1 COPB1 CLN5 PTGIS RRP9 FAM120A OXSM NFKB2 VARS1 LBR TRAF3IP3 MSH6 DCXR PLEC ERN1 MCCC2 NSMCE4A SAMHD1 IER3IP1 HSP90AB1 HLA-DRA OGA GMPS USO1 UBE2V1 HEATR1 CEACAM1 PPA2 OPA1 GEMIN5 TLN1 PAFAH1B3 MINK1 KIF15 EIF4A1 MANBA CKAP5 RASSF2 CMPK2 ADI1 PDIA3 ERMP1 CDK2 SLC27A2 DOCK9 DOCK10 TRAP1 TOP2B TXNDC5 TIMM44 PECR STOML2 MRPL33 MCM4 ANXA1 MAGED2 VCL PPIB CTSD MAP4 HMGB3 RDX CAPG CALCOCO2 COQ8A RFC5 DOCK8 TUBB8 COTL1 H1-0 RGS10 CAB39 DSN1 GBE1 RRS1 FHOD1 NOC4L WBP4 GUSB AGO2 HP1BP3 ISG20 SEPTIN1 CTSL EZR PNPT1 ARSA HEXB STAT3 POFUT1 BST2 GIMAP7 PAK1 LRSAM1 UQCRC1 HACL2 DDX18 MICAL1 ADO RPS6KA3 ACAP1 GCLC IPO5 PGM2L1 ACOT9 TRAF5 PHGDH PITRM1 LYAR CASP3 TTC7A CTSC LGALS1 NR3C1 ANPEP GOLGA3 FLOT2 MIX23 DHCR7 DECR1 ZAP70 APRT CCDC137 PCNA ARPC5L FKBP11 APOBEC3G SMC4 CD226 ACOT7 SEC23B TBL3 GTF2I OCIAD2 PHB1 CACYBP MYO1F STK24 MACROH2A1 SH3GLB1 GYS1 MYH9 GIMAP8 CALU UTP3 DNAJC13 CCDC88B SLC25A5 GNS ATP2A3 YIF1B PFKL RALA GLRX SMCHD1 MPP1 RPS6KA5 GCA DNM2 AMPD3 STAT1 ELMO1 CRIP1 MSN PCK2 CLIC3 NMRK1 LACTB NFATC2 TARS1 BRIX1 FYB1 RSL1D1 SAMSN1 ARHGEF18 APMAP MDH1 ATAD3B CD38 SLC25A13 AAK1 NRDC CYFIP1 UBXN4 UEVLD GRAP2 PXN PLIN3 TUBB4B SMAD2 AIFM1 HSD17B12 NRF1 DHFR ZYX PITHD1 PPID TRIP13 YY1 CTSB NCAPG PUS1 EHD4 CASP6 HK1 ETFB SERPINB9 RENBP ACP2 PPM1G UTP14A SMC2 ACP1 MCM7 NDUFS2 GIMAP5 TERF2 NNT ICAM2 FRYL HUWE1 KMT2A PARP10 YWHAH P4HB MACROD1 TMEM63A NAP1L1 PEX3 SOS1 FBXL8 MRPL38 SULT1B1 LRRC40 STAP1 SLC25A11 NUCLEOLIN SH2D1A AARS1 RRM1 UHRF1 MAPK1 AK2 ATP2B4 ALDH6A1 TMBIM6 VIM DCPS SDHA PLCL2 YARS1 FLOT1 CBL BMP2K HEXA CXCR4 PDHX SPC25 VAV1 HSPBP1 MDH2 GDI1 HAT1 SMG9 SARS2 FASN NEK7 ILF2 MEMO1 INPP4A DGLUCY CD82 PTPRJ DOCK2 UNC45A PDIA4 HLA-DRB1 GSTO1 GRB2 TMED10 WDR43 LRBA ETNK1 PDHB RASAL3 PGK1 PDIA6 ACTN1 CD6 GZMA GFUS TSLIG3B GALK2 CLYBL HLA-DPB1 COQ5 SNTB1 SHMT2 STAT4 ENO1 ACO2 RRBP1 DLST SACM1L COG7 DDX39B NUP43 FANCI SUPT4H1 ATP1A1 LTA4H ADA FLII FLNB HPSE VPS13C PPP1R14B ATP5MG PSMD5 PARP9 GSDME PSD4 GPHN SEC24D STAT6 MCM6 AK3 NASP NDRG1 CS HSPD1 POGZ OSTF1 EEF1D RIPOR2 NOP58 NCAPD2 CIP2A SLC25A3 OSBP DIS3 CASP8 UFL1 ADD2 ATP13A1 TTC1 XRN2 AP2B1 HBS1L NOL6 CORO1C BMS1 BCL2 PDP1 NPC2 PARP1 SOD2 ARFGAP3 CANX IQGAP2 RFC3 HSP90B1 CTBS FKBP1A ILK HSPA5 MPI HSPA9 PEPD CD27 STMN1 DOK2 SNIP1 PGM1
